Gene lists read by software from the paper's tables and supplementary files (Rummagene). Names were converted to human gene symbols, whatever the organism studied; row order is not kept.

Genes (2098): A4GALT, AAMDC, ABCA8, ABCC5, ABCC9, ABCD2, ABCD3, ABCF3, ABHD10, ABHD18, ABHD2, ABLIM1, ABLIM3, ABRA, ABTB2, ACAA1, ACAA2, ACAD10, ACAD8, ACADM, ACADS, ACADSB, ACADVL, ACAT1, ACBD5, ACO2, ACOT1, ACOT11, ACOT13, ACOT2, ACOX1, ACOX2, ACSS1, ACSS2, ACSS3, ACTA1, ACTC1, ACTN2, ACTR8, ACYP2, ADA2, ADAM19, ADAM23, ADAMTS15, ADAMTS7, ADAMTS9, ADAMTSL5, ADCK1, ADCY4, ADCY5, ADCY6, ADCY9, ADGRD1, ADGRF5, ADHFE1, ADI1, ADPRH, ADPRHL1, ADRA1A, ADRB1, ADSS1, AFAP1L1, AFG1L, AFG3L2, AGT, AHSA1, AIG1, AIMP2, AK1, AK3, AK4, AKAP1, AKAP13, AKAP19, AKAP6, AKT1, AKTIP, ALAD, ALAS1, ALDOA, ALKBH1, ALKBH5, ALKBH7, ALPK2, ALPK3, ANAPC11, ANAPC13, ANAPC16, ANK1, ANK3, ANKH, ANKMY2, ANKRD1, ANKRD2, ANKRD26, ANKRD9, ANO2, ANO5, ANXA11, AOPEP, AP3S2, AP5M1, AP5S1, APEH, APOBEC2, AQP7, ARAP3, ARGFX, ARHGAP26, ARHGAP31, ARHGEF15, ARIH2, ARK2N, ARL14EP, ARL5A, ARL6IP5, ARMH3, ARMH4, ARPC1A, ART3, ASAH1, ASB1, ASB10, ASB14, ASB15, ASB16, ASB18, ASB2, ASB8, ASCC1, ASIP, ASPG, ATAD1, ATF7IP2, ATG4D, ATG9A, ATP11A, ATP13A3, ATP1A3, ATP2A2, ATP5F1A, ATP5F1B, ATP5F1C, ATP5F1D, ATP5F1E, ATP5IF1, ATP5MC1, ATP5MC2, ATP5MC3, ATP5ME, ATP5MF, ATP5MG, ATP5MJ, ATP5MK, ATP5PB, ATP5PD, ATP5PF, ATP5PO, ATP6V1D, ATP6V1E1, ATPAF1, ATPAF2, ATRAID, AUH, AURKAIP1, AVEN, B3GALNT1, B3GALT2, B3GLCT, B4GALNT3, BAG1, BAG3, BAG6, BAK1, BAMBI, BANF1, BBS12, BCAP29, BCAR1, BCAT2, BCKDHA, BCKDHB, BCKDK, BCL2L13, BCL6B, BCL7B, BCO2, BCS1L, BDH1, BDNF, BGLAP, BIVM, BLM, BLTP3A, BLVRB, BMP5, BNIP3, BOLA3, BRI3, BSG, BTBD1, BTNL9, BTRC, BUD23, BZW2, C10orf71, C11orf21, C12orf60, C14orf180, C15orf61, C17orf75, C19orf12, C19orf18, C19orf47, C19orf53, C1QBP, C1QTNF1, C1QTNF9, C1orf105, C1orf53, C3orf18, C4orf54, C5orf22, C5orf63, C6, C6orf136, C6orf89, C8orf82, C8orf88, CA14, CACNA1C, CACNA2D1, CACNA2D3, CACNB2, CALCOCO2, CALU, CAMK2D, CAND2, CAP2, CAPNS1, CAPZA2, CARS2, CASQ2, CAST, CASZ1, CAV2, CAV3, CAVIN2, CAVIN4, CBFA2T3, CBLB, CBY1, CCDC124, CCDC127, CCDC141, CCDC167, CCDC43, CCDC69, CCDC8, CCDC93, CCDC9B, CCL11, CCM2L, CCNB1IP1, CCND2, CCSER1, CCSER2, CCT7, CD151, CD274, CD34, CD36, CD58, CD59, CDC26, CDC34, CDC37, CDC37L1, CDC42EP3, CDCA2, CDCA7L, CDH13, CDH2, CDH5, CDIN1, CDK18, CDK2AP2, CEACAM19, CEBPZOS, CEP85, CERK, CERS6, CES2, CFAP58, CFAP61, CFL2, CFLAR, CHCHD1, CHCHD10, CHCHD2, CHCHD3, CHCHD4, CHCHD7, CHMP7, CHPF, CHPT1, CHRM2, CHST9, CIAO2A, CIAO2B, CIAPIN1, CIB2, CISD1, CISH, CITED4, CKM, CKMT2, CLDN12, CLEC14A, CLGN, CLIC4, CLIC5, CLPP, CLPX, CLTB, CLUH, CLYBL, CMC1, CMC2, CMYA5, CNBP, CNNM4, CNOT11, COA1, COA4, COA8, COG5, COL15A1, COL21A1, COL23A1, COL4A4, COLQ, COMMD1, COMMD10, COMMD3, COMMD7, COMMD8, COMTD1, COPS3, COPS4, COPS5, COPS6, COPS7A, COPS8, COQ10A, COQ10B, COQ2, COQ3, COQ5, COQ6, COQ7, COQ8A, COQ9, CORIN, COX10, COX14, COX16, COX17, COX18, COX4I1, COX4I2, COX5A, COX5B, COX6A2, COX6B1, COX6C, COX7A1, COX7A2, COX7C, COX8A, COXFA4, COXFA4L2, CPAMD8, CPEB4, CPNE4, CPNE5, CPT1B, CPT2, CPTP, CPVL, CRADD, CRAT, CREB3L1, CRELD1, CRHR2, CRIP2, CRIP3, CRIPT, CRLS1, CRPPA, CRY2, CRYAB, CRYM, CS, CSDC2, CSGALNACT1, CSNK2A1, CSNK2A3, CSRP3, CTF1, CTNNA1, CTNNA3, CTSD, CUEDC1, CUEDC2, CUL4A, CUX1, CWC15, CYB5R1, CYC1, CYCS, CYGB, CYP2J2, CYSLTR2, CYYR1, DAG1, DAND5, DAP3, DAPK2, DAPK3, DARS2, DBI, DBNDD2, DBT, DCAF11, DCAF6, DCBLD2, DCUN1D2, DCUN1D5, DDO, DDT, DDX1, DDX28, DECR1, DELE1, DENND1B, DENND5B, DERL1, DES, DESI1, DET1, DGCR6, DGKG, DGLUCY, DHRS4, DHRS4L2, DHRS7B, DHRS7C, DHX32, DIPK1B, DIPK1C, DIRAS1, DKK3, DLAT, DLD, DLL4, DLST, DMAC1, DMAC2, DMPK, DNAAF3, DNAJA2, DNAJA3, DNAJA4, DNAJB4, DNAJB5, DNAJB6, DNAJB9, DNAJC11, DNAJC15, DNAJC19, DNAJC28, DNAJC30, DNAJC4, DNLZ, DNPEP, DOCK6, DOK7, DPF3, DPH5, DPH6, DPM1, DPP9, DPRX, DPY19L2, DPYSL4, DRC4, DRC8, DSG2, DST, DTWD2, DUSP19, DUSP26, DUSP28, DUSP3, DYNC1LI1, DYNC2I1, DYNC2I2, DYNLL2, DYRK2, DYRK3, DYSF, E2F6, EARS2, EBF2, ECH1, ECHDC3, ECHS1, ECI1, ECI2, ECSCR, ECSIT, ECT2L, EDF1, EEF1A2, EEF1D, EEFSEC, EFNA5, EGFL7, EGFLAM, EGLN3, EHD4, EID1, EIF1, EIF1B, EIF2B3, EIF3K, EIF4EBP2, EIF5B, ELAC2, ELFN1, ELOB, ELOC, EMC3, EMC6, EMC8, EMCN, EMG1, EMILIN2, EMILIN3, ENAM, ENDOG, ENG, ENO3, ENTPD6, EPB41L4A, EPM2A, EPN1, EPS15L1, ERAL1, ERCC1, ERGIC2, ERICH4, ERICH5, ERVMER34-1, ESAM, ESRRA, ESRRB, ESRRG, ETFA, ETFB, ETFBKMT, ETFDH, ETFRF1, EXOC6B, EXOG, EXTL3, EYA1, EYA4, F5, FABP3, FADS3, FAF1, FAHD1, FAHD2B, FAM110B, FAM114A2, FAM162A, FAM177A1, FAM219B, FAM227B, FAM234A, FAM237A, FAM241A, FAM43A, FAM50B, FAM78A, FARS2, FASTK, FASTKD1, FASTKD2, FASTKD4, FASTKD5, FBH1, FBRSL1, FBXL17, FBXO40, FBXW5, FECH, FEM1C, FGF12, FGF18, FGF23, FGF9, FH, FHIT, FHL2, FHOD3, FILIP1, FIS1, FITM1, FITM2, FKBP3, FKBP9, FKRP, FLACC1, FLAD1, FLII, FLNC, FLOT1, FLT1, FMC1, FN3K, FNDC5, FNIP2, FOXRED1, FRK, FRMD3, FRMD5, FRY, FSD2, FSTL3, FXN, FXR2, FXYD1, FYB2, FYCO1, FYTTD1, GABARAPL1, GABARAPL2, GABRA4, GABRR2, GADD45G, GADD45GIP1, GALK2, GALNT16, GALNT17, GAPDH, GAS2, GATA4, GATA6, GATB, GATD3, GBA2, GBE1, GBF1, GCAT, GCDH, GCNT2, GDE1, GDPGP1, GET3, GFM1, GFM2, GFOD1, GHITM, GIMAP1, GIMAP4, GIMAP6, GIMAP7, GIMAP8, GIN1, GINS3, GJA3, GJA4, GJC1, GLP1R, GLRX2, GLRX3, GLRX5, GMPR, GNG5, GNPAT, GOLGA4, GOLIM4, GON7, GOT1, GOT2, GPAT2, GPAT3, GPC1, GPD1L, GPI, GPN3, GPNMB, GPR157, GPR17, GPR22, GPR4, GPSM1, GPT, GRAMD4, GRB14, GRHPR, GRK5, GRPEL1, GRSF1, GRXCR2, GSTK1, GSTO1, GTF2F2, GTF3A, GTF3C6, GTPBP8, GUCA1C, GUCD1, GUCY1A1, GXYLT2, GYG1, GYPC, GYS1, GZF1, H1-2, H2AZ2, H2BC21, H2BC5, HACD1, HACL2, HADH, HADHA, HADHB, HAGH, HAND1, HAND2, HAX1, HBEGF, HCN4, HCRTR1, HDHD5, HEATR5A, HECW2, HEG1, HERC3, HERC6, HES4, HEY2, HEYL, HHATL, HIBADH, HIC1, HIF1AN, HIF3A, HIGD1A, HIGD1B, HIGD2A, HIKESHI, HINT2, HIPK3, HK1, HMBS, HMGN3, HMOX2, HOGA1, HOMER1, HOOK2, HPR, HRC, HRH2, HSD17B4, HSDL2, HSF1, HSF2, HSP90AB1, HSPA12B, HSPA4, HSPA5, HSPA8, HSPA9, HSPB1, HSPB2, HSPB3, HSPB6, HSPB7, HSPB8, HSPE1, HTRA3, HUS1, HYAL1, IAH1, IARS2, IBA57, ICA1, ICAM2, ICMT, ID1, IDH2, IDH3A, IDH3B, IER5, IFI27, IFNGR1, IFRD2, IFTAP, IGF2, IGSF3, IGSF5, IL11RA, IL25, IL27RA, IL32, ILRUN, IMMT, IMP4, IMPA1, INKA2, INPP4B, INPP5A, INSR, INSYN1, INTS12, IP6K3, IPO11, IPO13, IPO7, IRX3, IRX4, IRX5, IRX6, ISCA1, ISCA2, ISCU, ISOC1, ISOC2, ITGA7, ITGA9, ITGAV, ITPRIP, JAG2, JMJD6, JPH2, KANK1, KANK3, KARS1, KAT2B, KATNAL1, KAZALD1, KBTBD12, KBTBD13, KBTBD8, KCNE1, KCNH2, KCNIP2, KCNJ2, KCNJ4, KCNJ8, KCNMB2, KCTD9, KGD4, KIAA0232, KIAA0319L, KIF13A, KIF1C, KIF21A, KIF26A, KIFBP, KIFC3, KLF12, KLHDC2, KLHDC8B, KLHL21, KLHL24, KLHL3, KLHL31, KLHL38, KLHL7, KPNA3, KPNA4, KPNA6, KRABD2, KRABD3, KREMEN1, KTN1, KY, KYAT1, L2HGDH, LACTB, LACTB2, LAMA2, LAMB2, LAMTOR2, LAMTOR5, LAPTM4B, LARGE1, LARP4B, LARP6, LARP7, LARS2, LBH, LCLAT1, LCN10, LCN6, LDAF1, LDB3, LDHB, LDHD, LEPROTL1, LETM1, LGALS3BP, LGALS8, LIAS, LIMCH1, LIMD1, LIMS2, LIN9, LLPH, LMAN2L, LMO7, LMOD2, LMOD3, LONP1, LPAR3, LPL, LRIF1, LRIG1, LRMDA, LRP12, LRPAP1, LRPPRC, LRRC10, LRRC14B, LRRC2, LRRC20, LRRC39, LRRC47, LRRC49, LRRC53, LRRFIP1, LRRFIP2, LRSAM1, LSM1, LSM10, LSM3, LSMEM2, LTAP1, LYNX1, LYPLA1, LYPLAL1, LYRM1, LYRM2, LYRM7, LYSET, LYSMD1, LZIC, MACROD1, MACROH2A2, MAD2L1BP, MAF1, MAFK, MAIP1, MALSU1, MAP10, MAP2K2, MAP2K3, MAP3K20, MAP3K3, MAP3K6, MAP4, MAP7D1, MAPDA, MAPK4, MAPKAP1, MAPKAPK2, MAPKAPK3, MAPRE2, MARCHF2, MARCHF3, MARK3, MARS2, MASP1, MAST2, MAST4, MAVS, MB, MCAT, MCCC1, MCCC2, MCEE, MCRIP2, MCRS1, MDH1, MDH2, ME2, ME3, MECR, MED20, MED25, MED9, MEF2A, MEGF8, MEOX1, METAP1, METTL22, METTL2A, METTL5, MFN1, MFN2, MFSD11, MGAT4B, MGAT5, MGST2, MGST3, MICAL3, MICOS10, MICOS13, MICU2, MIEF2, MIER2, MIGA2, MIMS1, MINDY1, MIPEP, MITF, MIX23, MKKS, MLEC, MLF1, MLH1, MLIP, MLX, MLYCD, MMACHC, MMADHC, MMP11, MMP15, MMP23B, MMRN2, MMUT, MOCS1, MOCS2, MPC1, MPC2, MPDZ, MPI, MPP3, MPV17L2, MRAS, MRM3, MRPL1, MRPL10, MRPL11, MRPL12, MRPL13, MRPL15, MRPL16, MRPL17, MRPL19, MRPL2, MRPL20, MRPL21, MRPL22, MRPL23, MRPL24, MRPL27, MRPL28, MRPL30, MRPL32, MRPL33, MRPL34, MRPL35, MRPL36, MRPL37, MRPL38, MRPL39, MRPL4, MRPL40, MRPL41, MRPL44, MRPL46, MRPL47, MRPL48, MRPL50, MRPL51, MRPL52, MRPL54, MRPL57, MRPL58, MRPS10, MRPS11, MRPS12, MRPS15, MRPS16, MRPS17, MRPS18A, MRPS18B, MRPS18C, MRPS2, MRPS22, MRPS23, MRPS24, MRPS25, MRPS26, MRPS27, MRPS28, MRPS30, MRPS31, MRPS33, MRPS34, MRPS35, MRPS5, MRPS7, MRPS9, MRRF, MRS2, MSANTD3, MSRA, MSRB2, MT1HL1, MTCH2, MTERF3, MTFMT, MTFP1, MTFR1L, MTHFR, MTIF2, MTIF3, MTLN, MTMR14, MTRES1, MTRF1L, MTUS1, MTUS2, MTX2, MUL1, MXRA7, MYBPC3, MYCT1, MYH6, MYH7, MYH7B, MYL12A, MYL2, MYL3, MYL4, MYL7, MYLK3, MYO16, MYO18A, MYO18B, MYOM1, MYOM2, MYOM3, MYOZ2, MYPN, MYZAP, MZT2A, MZT2B, NAA60, NACA, NANOS1, NAP1L4, NARS2, NAV1, NAXE, NBAS, NCAM1, NCEH1, NCKAP5L, NDRG4, NDUFA10, NDUFA11, NDUFA12, NDUFA13, NDUFA2, NDUFA3, NDUFA5, NDUFA6, NDUFA7, NDUFA8, NDUFA9, NDUFAB1, NDUFAF1, NDUFAF2, NDUFAF3, NDUFAF4, NDUFAF5, NDUFAF6, NDUFAF7, NDUFAF8, NDUFB1, NDUFB10, NDUFB2, NDUFB3, NDUFB4, NDUFB5, NDUFB6, NDUFB7, NDUFB8, NDUFB9, NDUFC1, NDUFC2, NDUFS1, NDUFS2, NDUFS3, NDUFS4, NDUFS5, NDUFS6, NDUFS7, NDUFS8, NDUFV1, NDUFV2, NDUFV3, NEBL, NECAB3, NEDD8, NEK10, NEK7, NENF, NES, NEURL1B, NEXN, NF2, NFE2L1, NFIB, NFS1, NFU1, NFYC, NGF, NHERF2, NHLRC2, NHSL1, NIBAN1, NIPSNAP2, NIPSNAP3B, NKIRAS2, NKX2-5, NKX2-6, NLRX1, NMD3, NMNAT1, NMRK2, NNT, NOAZFP, NOL3, NOMO1, NOMO3, NOP10, NOS3, NOTCH4, NPAS2, NPLOC4, NPPA, NPPB, NPPC, NPR3, NQO2, NR0B2, NR2F6, NRAP, NRP1, NRTN, NSMCE2, NT5C1A, NT5DC2, NT5M, NTAQ1, NTMT1, NTMT2, NTN4, NTRK1, NUAK1, NUBP1, NUBPL, NUCB1, NUDT13, NUDT16, NUDT16L1, NUDT19, NUDT22, NUDT4, NUDT6, NUDT7, NUDT8, NXPE3, OAZ1, OBSCN, OBSL1, OGDH, OGFOD3, OMA1, OPA1, OPA3, OPLAH, OPN1SW, OPN5, OR10P1, OR4A47, OR4C3, OR51E1, OR5K1, OR6C2, OR6C70, OSGEPL1, OST4, OTUD1, OXA1L, OXCT1, OXNAD1, OXSM, P2RX3, P2RY2, P4HA2, PABPC4, PACRG, PACSIN3, PAIP1, PALLD, PALMD, PAM, PAM16, PANK1, PANK4, PAQR9, PARK7, PARM1, PARP1, PARVB, PATJ, PBX3, PCARE, PCBD1, PCBD2, PCCA, PCCB, PCDH12, PCDH7, PCID2, PCMT1, PCOLCE2, PCSK6, PCYT1A, PDCD1, PDCD5, PDE1C, PDE3A, PDE4DIP, PDE7A, PDGFB, PDHB, PDHX, PDK1, PDK2, PDK4, PDLIM1, PDLIM5, PDP1, PDSS2, PDZD2, PDZRN3, PEAK1, PEBP4, PERM1, PET100, PEX7, PFDN1, PFKFB2, PFKM, PFKP, PGAM5, PGAP4, PGM1, PGP, PHACTR1, PHACTR2, PHB1, PHETA1, PHF20L1, PHKB, PHKG1, PHLDB2, PHPT1, PHYH, PIERCE2, PIGP, PIGT, PIK3R3, PINK1, PIP5K1B, PITRM1, PITX3, PKD1L1, PKIA, PKIG, PKM, PKN1, PKN3, PKP2, PLA2G12A, PLA2G15, PLA2G4C, PLA2G5, PLAA, PLAG1, PLCD3, PLCL1, PLCL2, PLCXD3, PLD1, PLEKHA2, PLEKHA5, PLEKHA7, PLEKHF1, PLGRKT, PLIN5, PLN, PLOD1, PLPBP, PLPP7, PLXDC1, PMF1, PMPCA, PMPCB, PMVK, PODXL, POLD2, POLDIP2, POLR1G, POLR2I, POLR2J, POLR2L, POLR3GL, POMGNT1, POMP, POP5, POPDC1, POPDC2, POPDC3, PPA2, PPARA, PPARGC1A, PPARGC1B, PPFIBP1, PPIC, PPID, PPIF, PPIL1, PPM1A, PPM1K, PPP1CA, PPP1CC, PPP1R12B, PPP1R12C, PPP1R13B, PPP1R13L, PPP1R14C, PPP1R16A, PPP1R1C, PPP1R26, PPP1R3A, PPP1R3B, PPP1R3C, PPP1R3D, PPP1R3G, PPP2CA, PPP2R1A, PPP2R3A, PPP2R5A, PPP2R5C, PPP3CC, PPP5C, PPTC7, PRADC1, PRDX2, PRDX3, PRDX5, PRDX6, PRKAA2, PRKACA, PRKAG1, PRKAG2, PRKAR1A, PRKN, PROB1, PROS1, PROX1, PRUNE1, PRXL2C, PSAP, PSMA1, PSMA3, PSMA6, PSMA7, PSMB5, PSMB6, PSMB7, PSMC1, PSMC2, PSMC3, PSMC6, PSMD1, PSMD2, PSMD6, PSMD7, PSMD8, PSME4, PTCD2, PTCD3, PTDSS1, PTGDR2, PTGDS, PTGES2, PTGES3L, PTGFRN, PTGR2, PTGR3, PTP4A3, PTPA, PTPN20, PTPN3, PTPRB, PTPRM, PTTG2, PVR, PXDNL, PXMP2, PXYLP1, PYGB, QARS1, QRFPR, QRSL1, RAB11B, RAB12, RAB15, RAB21, RAB4A, RABGAP1L, RAD51C, RAF1, RALY, RAMP1, RAMP3, RANBP6, RAPGEF1, RARB, RASAL2, RASGRP3, RASIP1, RAVER2, RBFOX1, RBM18, RBM20, RBM24, RBM28, RBM38, RBPMS2, RBX1, RCAN2, RCSD1, RD3L, RDH13, RDH14, REPIN1, RETREG1, REXO2, RGS3, RGS6, RGS9BP, RHOC, RHOD, RHOQ, RILP, RILPL1, RIMKLA, RIPOR1, RIPOR3, RMDN1, RMND5A, RNASEH1, RNF10, RNF103, RNF122, RNF14, RNF150, RNF207, RNF5, RNLS, RNPEPL1, ROBO4, ROGDI, ROMO1, RP9, RPF1, RPL3L, RPP14, RPP25L, RPRD1B, RPS17, RPS26, RPS6KA2, RPUSD2, RPUSD3, RPUSD4, RRAD, RRAGD, RRAS2, RRP12, RRP15, RSAD1, RTCA, RTN4IP1, RTRAF, RWDD1, RWDD3, RXYLT1, RYR2, S100A1, S1PR1, SAMD4A, SAMM50, SAMTOR, SBDS, SBK2, SBK3, SCAMP3, SCAPER, SCARF1, SCHIP1, SCN10A, SCN5A, SCN7A, SCO1, SCRN3, SDHA, SDHAF2, SDHAF3, SDHAF4, SDHB, SDHC, SDHD, SELENOK, SELENOW, SEM1, SEMA5A, SEMA5B, SEMA6C, SENP8, SERF2, SERPINB6, SETD3, SETD9, SF3B5, SFXN4, SGCA, SGCB, SGCD, SGCG, SGTA, SH2B3, SH2D3C, SH3BGR, SH3D19, SH3GLB1, SH3RF2, SHB, SHE, SHISA3, SHISA4, SHQ1, SIAE, SIPA1L2, SIRAL1, SIRT3, SIRT4, SIRT5, SLAIN2, SLC12A4, SLC12A7, SLC16A1, SLC16A12, SLC16A7, SLC20A2, SLC22A5, SLC25A11, SLC25A12, SLC25A20, SLC25A26, SLC25A3, SLC25A30, SLC25A34, SLC25A36, SLC25A4, SLC25A51, SLC26A9, SLC27A1, SLC27A6, SLC29A1, SLC29A2, SLC2A11, SLC2A12, SLC2A4, SLC30A2, SLC30A3, SLC30A9, SLC35A4, SLC35B1, SLC35F5, SLC38A1, SLC38A7, SLC38A8, SLC39A14, SLC41A1, SLC49A4, SLC4A3, SLC5A1, SLC8A1, SLC9C1, SLCO3A1, SLCO4A1, SLCO5A1, SLIRP, SLMAP, SLX9, SMCO1, SMCO4, SMDT1, SMG5, SMIM1, SMIM12, SMIM20, SMIM26, SMIM30, SMIM5, SMPD1, SMYD1, SMYD2, SNAPC5, SNAPIN, SNF8, SNRNP25, SNRNP35, SNRPC, SNRPG, SNRPN, SNTA1, SNU13, SNURF, SNX3, SOD1, SORBS1, SORBS2, SOX18, SOX7, SPAAR, SPAG7, SPATS2L, SPG7, SPHKAP, SPMIP1, SPR, SPRYD4, SPSB4, SPTB, SRF, SRL, SRXN1, SSBP1, SSNA1, SSR3, SSTR5, ST3GAL1, ST3GAL4, ST3GAL6, ST6GALNAC4, ST7, ST8SIA2, ST8SIA6, STARD7, STAT3, STAU2, STBD1, STK33, STMP1, STN1, STOML2, STRADB, STRAP, STRIP2, STRN, STYXL2, SUCLA2, SUCLG1, SUCLG2, SUOX, SUPV3L1, SURF1, SYDE2, SYNDIG1, SYNE2, SYNJ2BP, SYNPO, SYNPO2L, SYPL2, TACC2, TACO1, TADA2B, TAF12, TAF7, TAF8, TAMALIN, TANC1, TANGO2, TARS2, TARS3, TAS1R3, TATDN3, TAX1BP1, TAX1BP3, TBC1D1, TBC1D4, TBX20, TBX5, TCAIM, TCAP, TCF15, TCF24, TCIM, TCP11L2, TEAD2, TECRL, TEFM, TEK, TENM2, TENT5A, TESC, TFB1M, TFB2M, TFDP2, TFG, TGM2, THAP4, THBS4, THEM4, THOC5, THOC7, THSD4, TIE1, TIMM10, TIMM13, TIMM17A, TIMM21, TIMM22, TIMM23B, TIMM44, TIMM50, TIMM8B, TIMMDC1, TINAGL1, TLCD4, TLE5, TLL2, TM7SF2, TMED1, TMED5, TMEM11, TMEM116, TMEM126A, TMEM127, TMEM134, TMEM140, TMEM143, TMEM147, TMEM14B, TMEM14C, TMEM178B, TMEM182, TMEM186, TMEM201, TMEM203, TMEM204, TMEM223, TMEM242, TMEM245, TMEM258, TMEM273, TMEM38B, TMEM65, TMEM67, TMEM69, TMEM71, TMEM88, TMOD1, TMT1B, TMX4, TNFAIP1, TNFRSF12A, TNFRSF19, TNFRSF4, TNNC1, TNNI3, TNNI3K, TNNT2, TOGARAM2, TOM1L2, TOMM22, TOMM40, TOMM40L, TOMM7, TOMM70, TOR4A, TPCN1, TPI1, TPM1, TPRKB, TRAK1, TRAK2, TRAP1, TRAPPC1, TRAPPC2B, TRDN, TRIM45, TRIM54, TRIM55, TRIM63, TRIM69, TRIOBP, TRMT10C, TRMT1L, TRMT61B, TRMU, TRPM7, TRPT1, TRUB2, TSFM, TSG101, TSLIG3A, TSLP, TSPAN12, TSPAN17, TSPAN18, TSPAN32, TSPAN9, TSPEAR, TSR3, TTC1, TTC39A, TTF1, TTN, TUBA3D, TUBA3E, TUBA4A, TUBA8, TUBB4B, TUFM, TWF2, TXLNB, TXN2, TXNRD2, TYRP1, UBA3, UBAC1, UBB, UBE2B, UBE2D1, UBE2D4, UBE2F, UBE2G1, UBE2H, UBE2M, UBE2QL1, UBE2T, UBE3A, UBE3B, UBE4B, UBL5, UBL7, UBN1, UBR3, UBTD1, UBXN2A, UCKL1, UGP2, UNC45B, UQCC1, UQCC2, UQCC5, UQCR10, UQCR11, UQCRB, UQCRC1, UQCRC2, UQCRFS1, UQCRH, UQCRQ, URM1, UROS, USH2A, USHBP1, USP13, USP2, USP28, USP31, USP46, VCL, VCP, VDAC1, VDAC2, VDAC3, VEGFA, VEGFB, VIPR2, VLDLR, VPS13D, VPS26C, VPS37A, VPS45, VPS8, VWA7, VWA8, VWC2, VWF, WARS1, WBP4, WDPCP, WDR31, WDR37, WDR62, WDR77, WDTC1, WEE1, WFS1, WIPI1, WNK1, WNK2, WNT9B, WWP1, XAF1, XIRP1, XIRP2, XPNPEP3, XPO4, XPR1, XRCC4, XTBD1, YAF2, YBX1, YIPF4, YME1L1, ZBTB42, ZBTB43, ZBTB47, ZC3HC1, ZCCHC17, ZDHHC11, ZFP3, ZFP57, ZHX2, ZNF106, ZNF181, ZNF189, ZNF208, ZNF233, ZNF234, ZNF256, ZNF287, ZNF32, ZNF358, ZNF366, ZNF404, ZNF480, ZNF511, ZNF584, ZNF622, ZNF629, ZNF672, ZNF682, ZNF684, ZNF697, ZNF728, ZNF764, ZNF768, ZNF772, ZNF774, ZNF780B, ZNF784, ZNF844, ZNF865, ZNF883, ZNG1B, ZYG11B
Column: 41467_2020_20087_MOESM11_ESM.xlsx-Supplementary_Data_8B-FinucaneSEG_Heart_Left_Ventricle
Caption: S-LDSC. We determined that the non-coding annotations retained the bulk of the overall signals (**8**)  Supplementary Dataset 8

Paper: PMC7721881 (part 46 of 81)
